Source: Rummagene, which extracts columns of genes from supplementary tables. Genes are given as human symbols even where the study used another organism, and not in the table's order.

Genes (2436): SLCO6A1 RANBP3 MSL3 AOAH CERS1 FUBP1 CSNK1D SMIM9 GPR137C CELSR2 SLC25A25 BSG CD164L2 RSPH4A ACTR3C SH3TC2 PITPNM3 AKNAD1 ZPBP2 PRX IKBKB HDAC5 C1orf174 FANCM TLR4 EXOC5 PLCB3 CHST4 PSTPIP2 ZNF385A PLCB2 COQ8B STYX ANAPC2 SLC12A6 ACACA VPS53 TNFAIP8 TUT7 PDS5A FCGBP CNTNAP4 CFH CMYA5 TRABD2A SYNJ2 SPHKAP SDC3 NRIP1 PAK4 SLC25A26 TCAP C3 MAP3K11 MTA1 GGN DCAF1 ZNF724 ZCCHC14 MYO5C ANKZF1 ZBTB35 RCAN2 NYAP1 ZNF239 PEX16 STX10 SUPT6H ARHGEF7 INHBA RABEP1 FOXRED1 WDR82 MIOX DNAAF5 EFEMP1 PLIN5 PLCL2 SLC16A13 C2CD4D ARID4A BLMH EPHB4 STX6 ZNF57 PAK6 UTS2 TMEM86A TMEM80 IL1A CTTN FUBP3 NCOR1 STXBP1 MELK MON1B ULK1 SPTBN5 FBXW2 RNF34 SAMD4B CEP295 BANK1 NWD1 PCSK4 NOL10 ITGB7 BICRA NUP58 FLNA ATL2 GRIN2B NT5C2 FCHSD1 GRK6 AHDC1 PIGS FANCI PABPN1 CDK5RAP3 MASP2 UBR3 NUP107 OSCP1 SRSF4 POSTN WWP1 KCTD16 COL27A1 TMEM8B SLC28A2 NOLC1 ARID3A SH2B3 NDUFAF7 PGM5 CFAP52 SLC27A1 DSN1 PRMT1 ADCK5 GPR107 MYOM2 KCNQ5 NLRC5 DCBLD2 TNS1 TTYH3 MYSM1 CERS4 GYS1 ZNF512B COPB1 CAMTA2 PIK3CD ENTPD7 LASP1 DIDO1 CLDN15 TNK1 TSSK3 TBCD CHST12 DCDC1 PKP2 EDC4 DNAH5 SYNE2 MTRR FCSK NEFM MPHOSPH9 MLIP CHRNA10 MACF1 ZNF536 CHDH MLF2 ZNF410 CATSPERT NPHS1 ZNRF4 RPL19 TP53BP2 EVPL PHTF2 DUSP6 EFNA2 PWWP2B POLR3H ADAMTS13 ALS2 FAM3C RAB36 ITGAX SGSM2 TTC28 USO1 MPV17L2 USP15 ZNF524 ZC3H8 FXN PGAP1 MTSS2 SARDH ADD1 ZZZ3 TNFSF9 THNSL2 ELFN1 TADA2A ITGA10 RAD54L2 CDCA7 MYOF LRRK2 ZNF648 PTGES ERC2 COL6A2 ZFHX3 PDZD2 EVC2 CMIP SPHK1 ERC1 SUCO SRGAP1 ZNF24 SPSB3 FSD1L NACAD DENND3 GPR61 FAM161A ZSCAN23 PCSK6 DNHD1 SETD2 HCK GJB3 LIMS1 WNK2 WDTC1 IKZF1 SUSD2 PRKDC RPS4Y2 PTPN23 PDE1B ANO4 CAD RPE65 TRANK1 PCLO ABTB1 KLF14 ZNF540 ARSG SLC2A4RG MSH2 TTI1 ZEB2 MAMDC4 PHLDB3 SYNPO2 ANPEP PEX11A ZNF484 MAMLD1 RTL6 SNTB1 PSMA6 COPZ2 SPATA4 ZNF488 SP140L ATIC ADAMTS10 C5orf58 APPL1 YTHDF1 CRHR2 SLC25A2 SPATC1L TAF15 CLUH RRP1B TNKS2 RHBDF1 TOGARAM2 PTPRS IGFN1 RAD54L C5AR2 SENP1 ARID1B CDH24 CTNND1 PRUNE2 MIGA2 CACNA1G HAPLN3 VAV1 NRXN2 COL8A1 POM121 GMFG PAFAH1B1 GMDS CCAR2 KNTC1 RIPOR3 AP5Z1 HNRNPF GCA SLC16A14 RFXANK SORCS2 PDSS1 EPPK1 PKN1 VPS13D HESX1 ZMPSTE24 GFRA2 AP1G1 OPCML PUS1 ZDHHC3 ANKRD13A ZNF878 LSM14B TMCC1 RMDN3 PHETA1 DHRS1 ATP2B2 KIAA0825 KITLG ZCCHC8 SATB2 PDE6G PFKFB4 NR6A1 TRIM65 SSH1 SLC12A1 NFX1 SYAP1 ASB6 SERAC1 TOX2 FAP VNN1 PRMT8 UPK1A OTUD7A ASH1L BCAN GLYR1 CYP17A1 RBPJL TCP11 CLTCL1 TPH1 SREK1IP1 RAPGEF1 ADAMTS16 CEBPZ TNFRSF11A MICAL2 KIF15 UBE3C CARD14 NAP1L4 LAMA1 SLC13A2 JAM3 ADAMTS6 HIPK4 FNDC3A F13B FSAF1 MRS2 SEC24B VPS50 MED24 TMT1A CHST13 PSMD11 ATP13A3 CFAP61 MAP3K10 PLIN4 TSNARE1 CDC20B SEC16B MGST3 DNAJC11 HEATR6 PLEKHH1 COX15 WASHC4 SLC25A10 GOLGA5 MYO15A SLC26A8 PSD4 ACAT1 ADH1B RLF KRT7 TTLL10 RHCE ZNF250 SKP1 DGKQ TRAK1 WDR27 RECQL5 ANGPT4 APOA2 LENG8 CACTIN CTBP2 TMEM98 CCDC136 UBE2S RBL1 SLC6A4 CLMN SLC25A24 FHIP1B FNIP1 KDM5A ITSN2 DPP6 KIRREL3 MMS19 TEKT2 LAG3 PDCD1 TRAPPC8 LMBRD1 ATP2A2 PCNA PEPD C1QTNF2 EGFR NAA25 SRBD1 SCRT2 SLC35B3 RGS6 IPO13 SUPT5H RAB41 URI1 IFI44 YIPF1 SHROOM4 MBNL2 NLRP1 USP9X GPAT2 GTPBP3 VWCE SLC25A11 ZNF554 SLC6A6 UNK DNAH8 NUTM1 DTX2 SLC25A42 SLC7A10 PGCKA1 CCDC174 ETV6 PDCL ZNF728 BCO1 SPICE1 ISCU DLG1 BCHE COQ4 LRR1 FXYD5 ASXL1 DPP7 ZNF496 KCNC1 GTF2H1 FBN1 TELO2 COQ10A CCDC183 VANGL1 PRKACG CCDC42 CNKSR2 GP6 EOMES BIRC5 KLHL36 CPOX SRSF1 MYH6 CCBE1 INTS7 ZNF805 CARNS1 GIGYF1 SHISA5 TRADD TDRD12 SPTAN1 ARPC1B EPB41 ADAM32 VTI1A XYLT1 LPP TTLL6 AEBP1 EVI5 GLB1L2 LHFPL4 AGBL3 PRPF6 OSER1 SHANK3 RSPH14 SYCP3 C16orf96 ZNF219 IFNGR2 KLHL34 SMIM12 GAL3ST2 ZNF44 CDC123 LY6E COL16A1 UMODL1 CSNK1G2 SNX7 DOHH ANO6 ATP13A1 RYR3 CTNNBL1 ABL1 ACAP3 PIK3CA E2F2 FBL LAMA5 FOXF2 C6 DENND2B SH3RF3 MAPRE2 DECR2 GRWD1 CARHSP1 NME8 NADK2 SOX13 H4C6 AP3M2 PRKN CTSE COX6A2 KAZALD1 NOBOX SLC43A3 ADAM22 TMBIM4 SEMA3C ADAMTS9 ABT1 ZNF696 THEM4 CHRD SLC30A3 KLHL26 PIK3CG MS4A6A SSMEM1 ASPM MCTP2 ZNF135 SLC25A19 URB2 UNC80 GCC2 DSCAM UTS2R PIP4K2A RNF6 ECE1 TENM3 HHIPL1 PAMR1 MYO18B IQCE CDK5 CARS2 LHFPL5 AP2S1 ERBB2 TMC8 KLHL22 PCSK2 SDHB LPL NOTCH2 PRPF38A MYO9A CTU1 TTI2 MTF2 ARHGAP1 TACC1 PLOD3 MTG1 IRS2 ABCC11 TBX5 RELL1 HIRA UBA3 ULK4 TBC1D24 NPAS2 DOLK CDH18 SLC38A9 LPIN3 SAG ITIH6 CNTROB PLCL1 ART1 PPP2R3A SPAG17 GNAL AQP4 CYP46A1 CPSF1 SLC27A2 GMPR MIDEAS PKD2 GEMIN5 CHORDC1 LRP1 CATIP TSPAN7 PTPN13 PIGM FAM193A ENO1 MAP3K12 SLC35G2 AOX1 DOCK7 BCL11B ROBO3 GRINA WDR81 MAGI3 MYH7 SLC13A3 TOMM70 SNX13 PREX2 HIF1A SUSD4 CHTF18 TEX35 IL11RA CARD11 ITGA6 ENOSF1 ZMYM6 SLC26A3 PRPSAP1 PLEKHG5 RIC8A PPP2R5E FLT3LG TCAIM SLC15A2 ZC3H4 CASP8AP2 CDH20 OCM GLIPR1 RAD50 XKRX IPPK VAV3 PDE8A LDLRAD2 CHIC1 CDK20 OGFRL1 ZNF558 SLC29A4 MFSD1 ADGRG3 NDUFS1 SHROOM2 ZNF804A SNTN ADAMTS2 SIGLEC8 GIPC1 EIF2B4 SCN5A MAPK7 MUC17 ACSL3 HEBP1 BPTF TACC2 GATD1 KPNA6 CUL5 PDLIM5 CRNKL1 ADGRA2 MYH1 FOXN3 TRIP11 CELF4 UMPS RUFY2 BCAS4 ZNF90 FBXO41 RAD9A UCP1 PHF6 BBS5 KLHL42 MKLN1 TBCK AKAP13 FBLN1 LDB2 FRZB ATOSA MYBPC1 ZAN USP4 NEU2 OR4K2 PHF21A CKAP5 RAB3GAP1 FAM50A RGS18 UBN2 ANKRD6 BEND4 UTRN GLCCI1 CD276 ARIH2 ARHGAP19 RASGRF1 LCT ZDHHC7 PACS2 IQCN ARL5B ERGIC1 NOP53 PLEKHA4 VIPAS39 MALT1 KRT82 MAGED1 VSNL1 TNFSF18 PRSS57 HRH2 RPS6KL1 EPB41L3 L3MBTL4 SERTAD2 MUC6 PPIL2 GPR21 HLX TRIM66 SLCO4A1 ATP6V0A1 TTC17 DCLK1 STX1B TGS1 HROB TACO1 SEPTIN8 CAP2 TRIP12 KIF3A ZDHHC13 OR2Y1 MOGAT1 YDJC SLC2A4 FCRL3 FBXO31 ADAD1 MEIS1 TRIM68 PRICKLE3 ABCA7 KCTD19 TMEM59L MITF AGO1 TBC1D12 SMC3 ADAT3 OPA1 ABRAXAS2 HK3 MERTK CEBPE SCARF1 IQGAP2 HECTD4 RMND5B MED12 CACNA1I ARHGEF11 KRR1 NVL HPS5 A2M GSTA5 ZBTB41 HTR6 HEATR5B AIM2 LGR6 CHSY3 POLA1 RTCB CLDN14 ESCO1 ARHGEF17 ESCO2 SEMA3F TSC22D4 FAM181B ITGB4 TNK2 PODNL1 CCDC88C ATXN1 TMTC4 BORA SNTG1 BBS2 TNFAIP1 FAM8A1 NEDD9 PPA1 COL6A5 DNAH10 LMLN PHTF1 CAPN5 MSS51 DBNL PPP6C DUS3L NOP56 LTBP2 PHIP PPP1R12C GREM1 FOXP4 DYNC2I1 CDC42EP1 UBAP2L FAT3 GSPT1 ECE2 CSMD3 POLR1C SLC12A3 SIK3 SLC25A45 VWA5B2 ABCC5 CSNK1G3 UBE2O UGGT1 CEP290 IFT74 VKORC1 METTL25B SCN3A TXNDC16 PGBD5 ANKRD28 PHF3 SLC30A5 DNAL4 POLR2E SPR CALML5 MUC5B KMT5C SEMA4D SDK1 AFG2A PCDHB13 CLSTN1 ZNF726 DNAH2 LRFN3 MRPL1 C8orf82 TEX47 HOXA2 MPP2 RGS11 SMYD5 CATSPERG PLLP TGOLN2 MYORG TDRD5 NXPE1 MINDY3 EIF4ENIF1 GPSM1 CS KIF5B SRGAP2 NAA40 RALYL KIRREL1 HSPA2 SUSD6 STK40 SERPINB9 ZNF395 DNAJA1 PXDNL NBEAL2 SLC4A3 BOD1L1 TALDO1 NID1 DNAI4 ARPC1A SACK1H CHD1L SPRYD3 NPRL2 CMAS RC3H2 CAMK2G LMBRD2 DIP2C CAMSAP1 C5orf47 JAK1 TET2 VANGL2 NELFB FIRRM IL4R ADAMTS17 ABCC1 TK1 PDE4A TAS2R31 KIAA1217 TUBA1A TKFC SPDEF HNF1A UVRAG ACACB CRHBP MRPL38 TRPC3 TFAP4 RRP9 UGDH SNAPC4 ZCWPW2 PITPNM2 ELN HOXB3 SANBR PITPNM1 ELP1 HEG1 BPIFB4 PTX4 HRG HELB USP7 MMADHC AAGAB ARMC8 SERINC2 TRIM50 GATA3 NRP2 TRPV3 MORF4L2 SLC6A13 BRD1 SNRPC SUPT16H NT5DC1 TBCEL CROCC CSPG4 OCIAD2 TTLL11 NLRP4 OR52L1 CEP95 ATP6V0A2 MXRA7 GATM HBS1L PREX1 SVOP PHF2 ANK1 GFRA3 ABLIM1 LARP6 ATP2B3 EDNRB NPHP4 PLXNA4 POU2F1 DAGLB PPP2R1A SFRP4 TRIM9 OSBP2 GALNT4 VPS35 APBB1 PPP1R16B RBFA CHUK IRF2BPL CCKBR DZANK1 GGCT PRKAG2 SAMD9 OSGEPL1 GDAP1L1 FGD2 CTSK CCNF CCDC124 RICTOR MAGI1 MEPCE C20orf96 ITGB8 PIGG ISL1 GRK1 PIK3C2G DDX39A CA5A NFKB2 KLC1 KCNJ5 TLR3 DLGAP4 EPS15 CATSPERB ATM PCDHGB4 RNF44 IARS1 NOP58 CILP2 RARA PTPN3 PSEN2 NFIC C10orf67 ATP1A1 ATG2B CFAP46 C22orf23 SS18 DENND5A NAV1 DPYSL5 MAP1S JARID2 RGS9 PPA2 PTGFR HJURP SLC38A11 ZNF831 AMBRA1 HSD11B2 PAX8 EPHA3 PARP15 SETX RFX8 TMEM141 CHID1 PPP2R2B CEP162 ERCC1 APC2 MLX FYB2 RCVRN SLIT2 TPH2 GPR32 BCL6 KCNH8 RAVER2 EPN1 CDRT4 COQ8A MORC2 POU6F1 SEC14L1 ZGRF1 SRXN1 NBR1 UTP14A STPG2 PMS1 CHL1 STARD13 BEX3 SART3 TCTN2 KHDC4 ABCG8 ADAM15 MON1A NIF3L1 MEMO1 SKIC3 ABCA2 CCDC89 EXOC4 SFPQ PIEZO2 RNF113B HUWE1 PC TIRAP TGFB2 FAU ITM2C GBA2 OSMR IL3 SRCAP EIF2A KRT79 FARSB GABBR2 MFF TLN2 ATPAF2 ADGRD1 IFT80 PLXNC1 PLXNB1 EPHA2 CAPRIN1 LCLAT1 SVIL ZFAND3 CPA1 TTC9C TMEM165 SETBP1 GSAP SYNE3 SAMD9L TAS2R10 NXPE3 NPSR1 TOP2B MYLK CNOT2 CDC37L1 CHERP BCL11A RAPSN SNX4 OTOF DUSP22 SLC45A3 SP2 CASC3 CDO1 ARAP2 ELOA ANKEF1 CELA3B SYN3 ANKRD2 TRIM60 RTF1 RET AKT1 LOXL3 LIMD1 SRA1 CCDC80 MTOR GRIA4 RPS6KA6 PDE4B DAB2IP NKIRAS2 ZNF763 CIT C14orf39 SCAF1 MPRIP SYCP2 COMMD5 VOPP1 CCKAR CCER1 EML5 BAZ2B BMP2K PRLR SGCZ BCORL1 IRX5 FGD6 PRPF19 PCDHGB5 KBTBD7 KCTD6 RNF213 SLC2A7 CDK14 USP48 MSLN EEF2 SUSD5 TONSL DUOX2 CNTN3 PWP1 RNF4 MYO16 NDUFV1 IFT54 CR1 LAMA2 DOCK9 DIPK2A SETD3 BBS1 ATF7IP MYH8 COPG1 EXT1 EPS8L1 KATNIP NAALADL1 LRRC8A HHLA1 SHISA2 ADGRG1 GPR146 NAA35 CAPN1 RHBG SMARCB1 HSPG2 KCNV2 OGFOD3 NRF1 CCDC166 BICD2 KCNC3 BACE1 MMEL1 TAF6L ENOX1 ZMAT5 DISP2 IGSF10 LUZP1 PAPSS2 NTRK1 GNAS LRP1B UNC13A GNB1 SNRNP27 PCDHGC3 UBQLNL NCAPG2 FAM114A2 KLHDC3 RASSF8 SEMA5B ART4 DSCAML1 FBXL3 RASGRP3 EXTL3 ZNF662 RSF1 FSCN3 AKAP8 MXRA8 DEGS2 PSCA ITPR3 SCARB1 MAPK8IP3 TVP23A USP1 ARHGEF25 CELF5 PYGB SUGP2 TANGO2 SEPTIN9 TUBGCP6 ABCA9 DLL1 CTNNA3 DOK7 TRIM36 CAPN7 PDE3A SNX32 PLEKHG4B EDAR CAGE1 IGSF9B CUL4B ABCC3 FBF1 FMOD JAG2 TXNRD3 SHQ1 KDM5B TRPS1 DENND1B FUT8 CDON LTK ANKFN1 TRMT112 CIITA NDE1 NKX6-3 UXS1 GOLGA3 AP4M1 RASA3 MYRF TMEM40 SENP6 WDR49 FASTK IGSF9 HIP1R FNBP4 VRK2 BRD9 ANXA7 C1QTNF1 PIGK DBN1 ANKRD36 C7orf25 CHD4 ACP6 PROM1 NUP98 DNAH1 TMEM132A LRRFIP1 EPX SLC5A6 PRKD1 RABL6 NECTIN2 REEP4 SETDB2 SEC31A NAALADL2 NEB GUCY1A2 PKHD1 TRMT10A RPL10L EMB FMO1 COL6A6 TUB RFC5 PRKAB2 LRRK1 AAMP SPO11 PFN3 AP1B1 BIN1 SERPINA3 MINAR1 ARHGEF26 C1orf87 DUOX1 COG3 ATL1 P2RX7 ANKHD1 CYB5R4 PTPRO LONRF2 PTPRN2 RTL3 DMPK XRCC3 SULT6B1 CPNE4 MANF GSDMB CCDC120 ARNT CIROZ CFAP43 SECISBP2L NOAZFP CERK CNTNAP1 ESRP1 DMRT3 DCLK2 MED27 AFF1 NSD3 ITGA3 PER1 EIF3B ARHGEF19 IRGQ SUPT4H1 PIEZO1 MANBA KHDRBS1 KIF21A CEP57L1 DNAJB5 ACY1 ADAMTSL4 ITM2A APEX2 GTF2A1 HK2 SF1 RNF25 MYLK4 SLC4A5 RAB38 STYK1 LTBP1 ROR2 RBBP7 CTCFL TEAD3 MYT1 MT1A DPP10 RNF220 ZNF189 TIMELESS TRPM3 MXRA5 DOCK6 WDR54 HNRNPLL HAVCR2 DCDC2 ARSA MEI1 ARK2N TSPYL2 HSD11B1L RAB11FIP2 STAB1 LILRB5 DDX25 CDK8 DYNC1I2 CEP128 SMARCC1 PLAT MYCT1 RPL30 DNAJC18 MAB21L3 TMEM109 BRD8 PRRC2C UTP18 MAML1 OLAH LRSAM1 C3orf70 SPOCK3 RIF1 BTBD9 CALU FAM186A WRN NMI PHACTR4 TXNRD2 CERT1 CEPT1 KCNT1 ARHGEF4 RAI14 OBSCN CTAG2 GTF3C1 CASZ1 IL1RAP SH2D5 RAB12 ASB18 OPLAH LONP1 CEP76 OXR1 ACTG2 DNAJC16 LRCH4 NRBP1 VPS41 ALDH16A1 DNMT3A PTS TPRN YJU2B TOP2A SSUH2 CHRDL1 RBP3 STIL SLCO2A1 RPS6KA2 AFDN MS4A2 STK38 FHIP1A TUT4 ERG28 RADIL MYO3B BRF2 SFXN4 XPO6 PDE4D SEMG1 USP35 SMARCAD1 LIPI SLC39A13 CREG2 SLN OR4E2 PLOD2 CETN2 GRIP2 KARS1 OPN4 SOX5 KCNJ14 HIVEP3 DENND2A KMT2A PLXNB3 DDX17 CNTLN IL10RA AVL9 SGSM1 EML6 AFG2B UPP2 REG1B IL1RAPL2 ZBTB21 TMEM175 SNAPC1 KIF7 NOS3 JUND NKTR SCN4A PLPPR3 NCOR2 NUP205 CRIPT TYR MAP1B FGFBP1 PIKFYVE EIF2B1 EFNB3 RIOX1 CCDC181 MYO9B NAV3 VWDE TCF25 TOPAZ1 IL1R1 C1RL PRSS33 TNRC18 HERC4 IQGAP1 IGFALS MAP7D1 PAK5 NCDN SEC22C SLC1A4 RAPGEF3 UCK1 SYNM PPFIA2 FOXP2 TRIM5 PCDHB9 ERBB4 MPP3 AMACR SESN2 CYP26B1 SNRNP200 CLEC4M RAB28 TMEM185B C8orf74 DTX4 PRND TMPPE IRAG1 SERPINB6 CXXC4 MICAL1 RUSC1 SUPT20H RS1 NQO1 SEMA5A GPR63 TANC2 PDPN HTR3A SLC22A13 COL4A2 SERPINB12 PTPRU CDK18 REV1 FOXM1 SLCO3A1 MEX3D COL14A1 PXK UBP1 COQ2 MYO1A TERF2IP ZNF438 LRRC37B PRKG1 CALML4 SLC24A3 FN3KRP AATF MTERF1 TULP4 PARP3 LNX1 RELB PDK2 LARGE1 NCOA6 CYP2F1 FGF12 KIAA1549 PIGO PDE6B DNAJB12 BICDL2 TRHR MBIP MYO7B JPH4 UQCRFS1 GSTA1 AKAP8L CRB2 SMARCA2 POMGNT2 LZTR1 GET3 HGS SCML4 NES DOCK1 EHD4 CYP2S1 RGS7BP RB1CC1 KPNA2 TEKT1 KDM4A IMPG1 ARHGAP6 CTSL GINS1 TBC1D4 B4GALNT4 SRRM1 MYH2 ADAD2 SLC35F1 NEDD4 ZBTB49 GPR26 CTRL CEP350 HYI OR10W1 MYO15B SPRR3 RABGGTA THRA AMMECR1L RNF187 IGSF1 SCAF4 LRRC47 EIF3L PIK3R2 PTGER3 RABGAP1 SNX14 TMEM94 CIDEB KRT39 GPR85 SNAP91 TTK FBXO47 TNPO1 ZMYM4 DRD4 INSYN2A WWC3 CCDC54 CLIP3 BACE2 ADSL RALGDS PPP2R2D TGFBR1 STRN4 ATG2A KCNH2 EML3 HCN3 RTN1 C22orf42 HOXA11 USH2A MAPK8IP2 SYNPO2L WDR5 METTL27 PSD TBC1D17 LETMD1 DBR1 KCNAB1 VSX1 DPP3 PGAP6 RSPH6A RP1 PLEKHA5 IL7R SIPA1L2 CBS STOML2 MYPN WFIKKN2 SCARF2 SCN8A ITPR2 UHRF1 FBXO32 HERC2 INSYN1 ST6GALNAC6 PSME3 LTN1 FBXL15 CARMIL3 SLCO4C1 CYP1A2 FBXO24 FHL3 PDGFB HACD4 RMDN1 ZDHHC14 SYT2 TRMT10B H1-1 DHPS CD84 RBM47 PES1 NOTCH3 KDM1A CRISPLD2 CCDC110 ZNF394 MBL2 MAP10 RASGRP4 ADGRG2 INIP DOCK10 PLXNB2 FAM184B FREM2 ARHGAP10 PLXNA1 ME2 HFM1 GRIA2 SLC2A3 ARHGEF28 PKHD1L1 PTPRT OSM TTC39C TLE1 SSC4D NPNT ANKRD11 SLC25A32 ROBO2 ZNF76 TRIM63 PNCK SPTB NRAP PRPH LAMP1 FRS3 BRWD3 RABGGTB SSRP1 FAT4 C10orf90 RRP12 PLCG2 FES PAG1 GORASP2 DLX6 ATP13A2 SNAP23 APOB RASGEF1C SLC7A8 NDUFA3 DGCR8 MTTP FAAP20 SULF1 AAAS TYW1B AXIN2 THOP1 CPA3 SCN11A NAT8 NHSL1 ZNF787 ANKRD17 RAB3GAP2 FMN1 MAPKBP1 BRAT1 ANO8 COL5A1 DHFR2 LRFN4 MYPOP EIF4E KLHL6 ZNF608 ZNF234 ZNF768 CSF2RB SYVN1 FER1L6 ITGB3BP ITPRIP KATNAL1 EEA1 CBX6 PIWIL4 POU6F2 TTC24 CRYGC GIGYF2 CRACR2B CYP51A1 MIB2 PODXL ZNF543 KLHL18 BRSK1 RBM27 CAB39 GABRD LRRC2 DCAF4 HDAC6 GPSM2 COG4 ZDHHC2 B3GALT6 GRPEL1 DLST ANAPC5 GPR31 COPS3 TC2N CLTC MAP4 ZNF883 SAR1B MLST8 CWF19L1 ZNF707 PCIF1 TUBB2B NOSTRIN TBC1D16 ELMO1 SOX6 OBP2A ALPK3 TECPR2 ACRBP TRDN TNRC6A MAP3K1 TTC14 C10orf105 ACOT11 CHD2 SLIT3 COL5A2 IFI27L2 CYP27C1 PIK3C3 SLC26A11 DEAF1 BDH1 ATXN7L2 PRUNE1 PML C8orf33 DMWD COL13A1 MKS1 MYH11 SPINK5 OR10AG1 ADGRL3 BTAF1 AKT1S1 PCDH7 EFHC1 INPP5F ZBTB20 CPNE7 TRPM7 PPP4R3A TRRAP CCNB2 DYNLT4 NTRK2 CCDC9 ZNF354B PSME4 SRC DNAH17 BMP4 CECR2 REEP6 EIF4A3 PCM1 KIF1C PMPCA WDHD1 PIAS4 VPS13C ZFHX4 CDH8 BAHCC1 MAP2 ZNHIT6 SLC22A3 CEMIP2 YLPM1 KIF16B ZNF280C LPCAT1 ADGRB1 PLEC STAU2 PLIN3 SNX21 DNAH11 TSLIG3B FBXO40 CASP7 IQSEC2 GTF2F1 EIF4G3 PABPC3 RBCK1 NDOR1 GALC RMDN2 GRIP1 ANXA3 TMEM220 PTDSS2 SLC44A1 PLCD1 PGAP2 PHKA2 PCDHA12 DAZL ASXL2 TMC6 FAM124A ACVRL1 ZNF442 HMCN1 NOTCH1 SLC29A1 MGAT4A APOL4 COPS4 CXCR4 AP3D1 LCN12 TBL1Y GNPTAB MCF2L2 NUP153 C14orf93 ZFP92 RBM46 SIPA1 ZNF7 GPHN ZNF772 DDX51 RASSF2 DEPDC1B CAST FBRS VPS33A OSR2 SYNRG RPN2 DENND4A PDE1C PACSIN1 SLC17A2 MGME1 HNRNPL CEP104 EPB41L4B MYL2 SMPDL3B ALB ARID4B ACSS1 SLC22A31 MFSD2B STK36 ST8SIA5 RBM26 LIG1 DOCK11 SLC8B1 BPHL POLR2A SNRNP40 NFKBIA VPS37D SLC9C2 RIDA VEGFB SLC34A3 GALNS SRPK2 GOLGA1 MTMR3 BCOR PBRM1 FNDC3B PNPLA7 CRAMP1 FOXK2 NYAP2 RSBN1 RSPH3 CLASP1 FARP1 LMNB2 GNE SLC44A5 GUCY2D SLC36A3 VSIG10L LRRC8E PRMT9 FYCO1 MAL C3orf18 DIS3L NF1 FAT2 SNX29 PATJ CDK17 IFT122 TRMT2A PPFIA1 CTIF CDH19 DOC2A OR5D16 ZNF770 SI UNC79 LRRC72 HNRNPC AARS2 TRIM62 DNASE2B AKR1D1 ESS2 HELZ2 NAPG KCNK10 KDM4C CHLSN ZNF251 SERPING1 RAB17 ADAM29 KCNB2 LIM2 PAPPA2 SLC19A1 PROSER2 LPCAT3 MASTL CDC42BPB CBFA2T2 EBF3 SCRIB CAMSAP2 XPC DYSF CHST8 MLXIPL RTN2 DDX31 SLC22A16 DYTN WDR59 LRRC49 PSMD2 TEX9 HCFC2 MED4 FKBP10 PRPF31 ADGRL1 CEP192 ATP8A2 MPPE1 ASB8 ING3 DCAF15 EP400 IRF1 GTF3C2 S100A16 MYO5B ITFG2 TMEM59 OR4A15 MARCHF7 ADCYAP1R1 SFI1 CST5 TRPC6 FBXO21 CFAP69 SLITRK3 STARD3 TSHZ1 SNF8 RHOJ MAP3K7 DOK3 DZIP3 STXBP2 RBM10 TRPM6 CFHR5 ARRDC4 MAFB CUL7 ANO5 CLN5 ZNF592 BSN CCDC146 ACTRT1 NUP133 ZNF711 KRT9 SYNE1 KAT5 FAM149B1 MAGEL2 RGS1 RHEB LMNTD2 CFAP299 GPR84 GMPPA CEP83 FLVCR1 MMP23B EXPH5 ACAD9 ZNF804B PNPLA6 ARHGAP20 INA ACIN1 RBPMS2 CCDC73 NADSYN1 CYFIP1 OXER1 HS1BP3 DHX29 HDAC11 ZCWPW1 HDAC9 H2BW1 L2HGDH DGKZ ITPR1 CDH4 HHAT CELSR1 PRKG2 PYGM LEFTY2 LGR4 SPTBN2 DAB2 ABCA1 NSUN2 ARMC9 TRAF3 PRRT3 ARIH1 MGAT4B CDC73 VPS8 RSRP1 FAM76A DENND1C OLFML1 CLDN10 STAB2 FPGS SLC35E4 RALY NEIL3 GAD2 SAXO2 SGIP1 USP24 CZIB CERS6 DNAH7 OLFM1 SLC25A30 TTN BLOC1S6 TNPO3 CWH43 FUT2 SUCLG2 MBOAT7 GGT7 ACSM3 FGD5 TRPM8 DNAH14 LDHD DTYMK FOSL2 LTBP4 BAZ2A ZC3HAV1 SLC28A1 DACT1 SLC68A1 STAG1 GADD45A USP34 SYDE2 HSPA14 CYP1B1 IQCJ-SCHIP1 LRP8 PTBP2 ATG9B MAP4K4 LMAN1 CNKSR3 B4GALNT3 CNTN5 MS4A10 ZDHHC19 SCAF8 PENK ZNF3 CDHR2 ZNF420 MMP19 PRR23A PI15 KAZN GRM3 GLIS3 CX3CR1 GRID2 CHCHD5 COL19A1 VIM HR CSF3 SPDL1 TNFRSF21 LRTM3 ZFR2 HES7 BAHD1 ARMC5 CPLANE2 ARAP3 TNS3 GRM8 CFAP65 CEACAM20 NCOA4 RHOT2 ATRN ASAP3 DNAH3 RGS12 SH3TC1
Column: ncomms12072-s2.xlsx-S6T1-Gene
Caption: Supplementary Data 1Somatic mutations (SNVs and InDels) found in syCRCs

Genes (979): HS3ST1 PSMB3 PPARG MAML3 PURG GABRA1 DHRS12 PRAG1 MYOM1 PCDHB10 SLC12A3 ANKS1A KIAA1614 TUBD1 PARP2 SFSWAP CCNA1 DNAH9 SLC1A1 NSD2 CYP4F8 EHD2 OR6C65 IGFBP5 SYNRG FAM222A ZNF205 CLIC3 SLC52A3 MLC1 TSPYL4 MCHR1 ACTC1 KDM5C SEC63 SSTR1 ITGA9 CEP164 CCDC196 CALML5 ANKRD63 GSDMA CLUH INPP5K LDLRAD4 DNAAF6 GAREM1 CDKN1A SLC35B1 SLC45A4 PRR5 MIGA1 PLEC UGT1A10 CD177 KIAA1549 GPR137 PRKAG2 ATP6V0C GRB10 PFKFB2 CDC42BPB MROH1 KRTAP11-1 MISP CD59 MAGEA8 CDH8 GDAP1 NECAB3 ATP11A HELZ2 RAB9A MSH3 EXOSC10 LRRN1 MINAR1 CFP VPS13A TRABD ABHD16B POLE TOR1AIP1 PPP1R3B ABCC11 PXDN PCNX3 FGF9 MET F8 CELSR1 ZNF70 GDPD3 AVIL NOP53 OLFM1 TMPRSS9 EPPK1 WDFY3 PFDN2 ABCC3 ECE1 PER2 PABIR1 AMPH SLC7A3 LMTK1 NEUROD2 CLK4 TCF12 LIG1 CEP290 TUBB1 PPP5C DSCAML1 LOXL3 TBC1D9B WNT1 SWAP70 SLC7A2 ENTR1 DUT TNIK MSH2 SEPTIN11 RETSAT PXDNL VMA12 CDH4 SELP SEMA3G PDE2A SUPT6H ZNF831 SH3BP4 WDR24 MCM7 SERINC3 PAXIP1 OPRD1 FZD5 FIGN APPL1 NFASC RYR1 BRS3 PCDHB9 ZNF419 SPATA31H1 SLC4A4 ANO2 CDH7 DDX39A RTL1 CDKL2 ABCA2 HOOK2 SEC16A SLC52A1 FLT1 ZMIZ2 ADAMTS13 ZNF783 KMT5C HERC5 ZNF774 PDIA4 GABRE ERBB2 PCDH15 GRN GSE1 EVC USP46 CRYM ARAF FOXR1 TRIR CXCL5 AP2A2 PHACTR3 TK1 ADAMTS1 NACAD FBXO46 KCNJ14 SLC9D1 SLC9A1 FOXRED2 NR2F2 CNTLN KIF21A FMNL3 FCHSD1 MAK16 XPC PGGHG RRBP1 COL8A2 ARSL CYFIP1 PTPN21 ARHGEF15 SMARCA4 TMEM184A IL33R DDX51 TAX1BP1 KIFBP PUS7 PNPLA5 SHANK3 DLK1 SLCO2A1 TERF2 ZNF223 HOXD4 BNIP2 ZC3H12C ENTPD2 CLU SLC35A2 SMCR8 C9orf50 NDUFA11 NPAS2 MRGPRX4 ANKRD7 SMPD3 PHF14 SLAIN1 BICD1 PDSS2 KCNT1 RBSN RAD9B TESK1 KLHL17 PLPPR1 B4GALNT4 MPDZ TRPS1 KSR1 GRM2 TLR1 DTNBP1 LINGO1 MGAT4B PPDPFL GNAS TARBP2 NSMF AR SOX9 SLC3A1 MAPK8IP2 RO60 C22orf31 KATNIP FGD3 ROCK2 PKN2 ADORA1 USP2 SRBD1 LRCH4 DACT2 RNF213 ROBO3 PPFIBP1 MAST4 PPFIA3 SH2B2 GRAMD1B SLC9A3 LAP3 RNF34 TOP3A LOXHD1 FBXO28 IFT140 VANGL2 GHRHR TTC17 GPR3 KNL1 HSPG2 MMP28 SAFB PHRF1 CRIP3 TGM6 CPVL CPNE5 PLEKHA4 TOPBP1 THOC5 CAPN10 MYO9B RPS6KA3 PAPSS1 KLHDC7A FCN3 EPAS1 TEKT2 TEKT5 DGKG MOV10 CAMLG ZSCAN25 INO80 CREBBP EP400 ISLR FOXP4 CNTRL ZFAT FRY TMPRSS13 IBA57 SDK1 PNOC UBXN8 CIITA SHC1 PLCXD2 FAM47E MYNN FPGT-TNNI3K TP53INP2 STOML2 STAB1 ALDH1B1 S1PR2 ABO GRM1 NUAK1 GNPTAB NOD2 LMNA SPHK2 DSG3 NFKB2 TMEM125 ZNF217 GALNT18 C19orf25 C18orf54 MAST1 ARMC9 C9orf72 HSD11B1L KCTD10 ATG2B LCT MACROH2A1 SLC4A11 MAP1B LPCAT4 CHPF2 DGKQ GXYLT1 ANO9 ERMAP GTF2IRD1 SNX18 GNG3 SRC SPINT1 ZNF552 SLC25A14 NRP1 ZFP36 TMEM176B LRRC17 MAN2A1 SH2D6 KCP CDK5RAP2 FOXK2 MYBPC3 WDR38 DOCK3 LMO7 LAMA3 MAP7D3 IST1 HS3ST2 TAF1L PLEKHG5 CACNA1B CUL1 PHF2 ZDHHC6 TJP1 MIOX MEF2D SCML4 IREB2 SZT2 ARHGEF1 ZNF292 VKORC1 DEPDC5 NDOR1 SLCO3A1 UQCC5 MUC5B HYLS1 FBN3 LGR6 TMEM255B SCIN COL2A1 EIF4G3 ST6GALNAC5 DOCK4 GPRC5D MYH9 RHD SPTBN5 MAP3K4 MEGF8 PACS2 DYRK1B ARHGAP31 PREX1 B4GALT7 EPHB2 DLEC1 NAA15 BACE2 CNNM1 SDK2 TEF NRG1 BANK1 TMA7 NFATC1 JMJD7-PLA2G4B SLC6A16 TTN THBS2 GON4L LTF THBS3 SORD TEX13A DNAH6 SHROOM2 PTGFRN BAD RUNDC3A HMGB4 TMEM86A HHLA1 CDHR2 ZZZ3 EXOSC2 ZBTB17 MAFG FGA ZNF318 DAPK3 ANKRD1 TGFBRAP1 CPLANE1 CCDC51 MARF1 MYOCD TMEM247 AFAP1 SGSM2 C1QBP SRRT SH2B3 MYH14 SPEF2 PROB1 NAV1 SPTBN4 TAF3 ZFYVE27 OTUD6A SETBP1 THOP1 ANO4 CFAP46 FAM120B HEATR4 CDHR5 SLC12A7 LRATD1 CAP2 CDC14A NOL6 RIPK3 EXOC6 POPDC2 PAPOLB GPR108 COMMD1 CPSF1 EVL MTOR SLC14A2 ERBB4 GSK3B ZNF865 TMEM143 TPCN2 ATP8A1 TMEM26 SPTB NPHP4 COL1A2 ZNF24 PPP4R3A TBL3 LRP1 FLRT2 GSTM2 TCF25 PRPF38B MZF1 AEBP1 PDP2 BABAM2 PLB1 CDH1 GOSR2 EEPD1 GANAB URB2 HJURP DCUN1D5 TRPM1 ADAMTS18 PKP4 ATRX SHC3 CENPH CHD8 BSN MDN1 ACTN2 ZNF697 DMWD ACSBG1 ARHGEF10L MLLT10 FES AZGP1 MED26 CLEC2L DNAH17 ITPKA TARBP1 ZMYM6 PHACTR4 VILL RBMXL3 UBE2H IGSF9B FZR1 PROK1 GPKOW XYLT1 ATP8B1 TMEM80 NRXN2 MYO5A PMFBP1 RPS6KA4 TBCD LRRC43 SIN3A FRMPD4 GTF2A2 MRC2 CAMK2A LCNL1 DENND1C PARN LPIN1 PGBD3 NBEAL2 KIDINS220 A4GNT TECR PRKD2 WRAP73 SHKBP1 PRIM1 SART1 DNAH1 LRMDA BNC2 KCNK10 RGS9 ITK ZNF8 HPS6 ZNF365 SEC61B RP1 C22orf42 EZH1 TPCN1 UBR3 WIPI1 UBR5 POC1A IP6K2 STX5 SHLD1 CORIN NLRX1 CDH23 ZNF551 TMEM222 TLE1 GALNT15 KCTD1 H2AC20 SSMEM1 ATG9A TTC38 SMARCA5 SYNPO NIPAL3 NXF1 NSMAF PLS3 CELF6 PSME4 C3 CHUK RIN1 KALRN ZNF827 CUL9 TNS2 TNPO3 CEP152 SHC2 QPCTL ARFIP1 DPF3 ZMYND15 SLC29A3 ATXN7 CCDC138 SEMA5A LRRC75A CEACAM16 ZNFX1 MRPL2 AIRE TMEM132E MSI2 NHP2 PLEKHF1 GPR50 ARPC4-TTLL3 SPTBN2 FBXO27 INF2 SGIP1 RFX3 NPC1 CARMIL3 CAMK1G ANO1 GLOD4 HECTD1 CRNKL1 DDN LCOR YY2 USP32 TRIM28 KCNK3 KCNG2 DYNC1H1 ARAP3 PVALEF ING5 RASSF4 SPIDR IVNS1ABP BAIAP2L2 SP4 MOB3C CSRNP3 GCN1 LIMCH1 CFAP65 ITPKB ANKLE2 CRYBB2 PLCB2 E4F1 POLR2A SLC12A1 ARHGAP32 PLA2G4C PHGDH ATP6V0A4 GATM AGRN NEXN RPTOR DUSP23 ZDHHC16 AKAP3 TIGD6 TERT TMEM214 PNPLA1 ZBTB41 MAU2 SAMM50 CTCFL TFDP1 EVX1 LAMC3 PARD6B WDR4 USP42 STEAP2 OR52H1 BRWD3 IMPG2 ARHGAP23 LARP4B SLC43A2 GGNBP2 DHTKD1 TINF2 TMC6 MPRIP AUTS2 HDAC4 ESR1 KIF15 PARS2 WDR1 BTK ZNF547 CAMSAP1 POLG TEX2 CBY2 DNAH2 PIK3CD TRIM41 HYDIN P2RY1 TRIM8 NPRL3 STAU1 LAX1 USP13 BEND4 PTGS1 CDYL2 SPATA32 PCDH17 ATP2B2 WRN GOLGA3 ESYT1 TMEM201 DAO CHD3 TMEM131L ZBED4 H6PD ZC3H14 PITX2 TUBGCP6 PQBP1 MYO1G TMEM232 GPR179 AHSG NYNRIN KDM6A FGFR4 DUS2 WHRN SRP72 CNOT1 FNDC4 SEC31A RAB5C GARIN3 ZNF528 MYORG C2orf76 PPP1R3D PICK1 DIDO1 KIF3C KCNC1 ZNF185 DGKA EIF2B2 KRT7 SYCP1 COQ8A SALL4 SYNCRIP AKAP13 FAAP20 GFAP RBM6 TFAP2D SACS CNTNAP2 GCGR ACTN4 REPS1 CATSPERZ SYTL3 ITGA11 DIP2C TLE4 BMP2K NYAP2 SPINK8 SENP1 FFAR2 OR6K3 PRPF19 MID1 CASS4 PNMA2 OPA1 NLRP8 FNDC1 TGM2 SCRIB MBLAC2 ART3 MYO1C LRP8 LGI4 GALK1 MYO1A KRTAP26-1 KIRREL2 ATP4A SIRT3 FREM1 BAHCC1 WTAP NEB ASXL1 WDR81 RAD54L DIP2A PRSS23 CARNMT1 FKBP10 DDA1 QRICH2 NAP1L4 ZNF445 TPRN TGFBR3 CREB3L3 IRF9 MMP9 CAPN8 IL12RB1 TAOK3 AP3S2 ZNF668 ABCB9 IGFL4 CNNM3 EGF AUP1 PDLIM5 GBP7 ZNF621 CHST2 DNMT3A TRIM71 PTGDR2 ATG2A C4BPB RIOX1 DCAF6 TANC2 TMEM169 UFSP2 PJA2 TDRD5 ITM2C TAGAP PROM2 CCDC40 KMT2A ARHGAP9 DOCK6 ZNF598 NUMA1 ATXN2 TCOF1 CMBL KLHDC7B TMEM205 MAP3K13 SNAPC4 SAP30BP GSK3A KDM5D SLC35H1 SDR42E1 SERF2 URM1 TLE2 SBF1 LAPTM4A DYNC1I1 PRG4 MMP8 MGAT3 SYTL2 FAM209A CCDC167 MCM2 DLG1 PALM3 KCNC4 KRT12 MKI67 REV3L TECPR2 BST2 CHST5 BMPER BACE1 LRRC30 ALDH6A1 DDX54 SOS1 CDH12 CPNE7 VCAN ALKBH7 CASZ1 LRRC3B SOCS6 LRRC14 FOXA2 WDR91 PCSK6 TRIM66 TARS1 VWF SFXN1 MEX3A ZNF629 SAP30 CRAT CDK17 EPHA3 APC USP6NL CCDC175 VPS13D MORC1 TMBIM1 URB1 PLXNC1
Column: ncomms12072-s2.xlsx-S6T2-Gene
Caption: Supplementary Data 1Somatic mutations (SNVs and InDels) found in syCRCs

Genes (95): ACTRT2 NR1I3 OR4C6 SLC35F6 APC CPQ TIGD5 TTYH1 CSPP1 CDK2AP2 GBGT1 TPX2 PDE5A FCHO1 PTGES3L OBSCN VXN PRSS3 TSPEAR APBB3 BCLAF1 NDUFS1 ASTN1 FBLN2 CIMIP2B NAA25 MAGEA8 FCHSD2 KALRN CIC AGPS CTNNA2 PHF12 MMEL1 CCDC88B GPM6A TBXT TTN PIEZO1 HEPHL1 ABCA7 MYBPHL TLE2 LCP2 UTP20 CTNNA3 BBS7 LPO RASGRF2 NBEAL1 KRT23 PDE4A PLD2 RIMS2 PBX1 IGSF5 ACHE CSMD1 MYO3B CDH15 ZBTB11 ACP2 KRABD5 MEOX2 SLC25A16 SYT3 TAGLN2 PRSS37 EDN3 EPHA5 PPP6R1 PPP1R12C PCDH7 NOS2 TLE4 EXD3 GRIN1 MYO16 ADGRL3 MAP2 CIT RBMXL3 ACTN2 PDZRN4 PPARA SBNO2 MYOT CCDC33 STX2 CSMD3 DNAH11 CES5A HSPB6 WDR12 ATP6V1G1
Column: ncomms12072-s2.xlsx-S3T1-Gene
Caption: Supplementary Data 1Somatic mutations (SNVs and InDels) found in syCRCs

Genes (95): ZNF273 DZIP1 LRGUK TCFL5 INHBB PINK1 C1GALT1C1 SLC17A9 DPYSL3 P2RX2 FBXL17 MYH15 ENGASE RAB3GAP2 ZC3H13 SNED1 DAAM2 COL11A1 IKZF1 CARM1 NEB SMTNL1 MED12L ANKRD33B NOP56 APOB OR8U1 CADM1 NIM1K DEGS2 KRTAP13-1 CHRM3 ITGAM HLA-DQB1 PITPNM1 ZMYM2 SMIM11 TGIF2LX OR52D1 SLC35D3 KCNH2 MRPS27 ABCE1 BRINP3 SACK1A FANK1 FCGR3A FLRT1 RXFP1 SLC25A17 NEO1 SGK2 CELA3B XKR6 MSLN SLC16A3 KIF24 PCARE ACSS2 BEND7 RBFOX3 LPAR4 STX10 SLFN12L CCR1 LAMA1 ATP10A CCN5 PCK1 DAND5 TARS2 ZBTB7A PDP2 SLIT3 MARK1 KCNG4 PAPOLB DCAF4L2 UGGT1 BTBD16 PCDHB5 DCAF12L2 NUP214 ABCD2 AFF3 SLC27A3 EHF FBP2 CDH9 IGFALS HMGXB3 ZFR2 ARFGEF3 APC PPP2R2C
Column: ncomms12072-s2.xlsx-S3T2-Gene
Caption: Supplementary Data 1Somatic mutations (SNVs and InDels) found in syCRCs

Genes (151): NSD3 TAF4 LAMA5 SOX11 RINL DOCK4 GRIN2A SENP5 IGFBP1 LRRC7 OR13F1 CNGA2 NDUFB7 DNAH10 TNFAIP6 CD96 MFSD2A TAFA1 KCNA10 RP1L1 ZNF317 TMEM151A FAM163A GP5 C12orf43 COL15A1 CHEK1 OR51B5 ZHX1 NEURL1B PJA1 SCRIB TTN PARN RRAGD CCBE1 GREB1L SCUBE2 FUT4 INA CNTN6 OR10A6 NOTCH1 C2CD4B ABCA4 SSC5D SRCIN1 ILF2 ITGA4 SDK2 KCNA6 NFE2 OR9K2 GIMAP8 PNPLA2 DOP1B UAP1L1 SLC1A7 DNAI3 SCN1A ST3GAL3 NCS1 KCNT1 SLC10A2 IER2 LY9 OTUD7A SELENOV GRIN3B KIF3B TP53 PHTF1 ROBO4 TBC1D7 PTPRN2 CFH SLCO6A1 OTOGL DISP1 RPS6KA6 CLMP CFAP46 APOB AHI1 RNASEH2B LRP1B WDR48 SPTAN1 CLVS1 MTMR14 PRDM4 COL4A3 EPG5 WDR83 ROS1 FAAH ADAMTS1 TPSD1 SLC18A3 TDRD12 NOL8 DMGDH CCDC13 KIFC2 RBMXL3 HCAR2 APC GRIP1 RTP1 EPHB3 SPMIP9 OR2F2 OR2V1 VILL RIMS2 SCN2A SURF4 FAM107B GNAS STBD1 DZIP1 BRSK2 STK36 PRODH BTRC FKBP8 ANKRD34C LRRD1 KIF18A SLC10A5 SPAG16 MTF1 PREX1 ERICH3 HYCC2 INSRR MAP3K11 NEUROD6 N4BP2 SATB1 MICAL2 MAPK11 NFASC MUC4 MDM2 SCN5A EFNA1 KDM2B COPB2 ACTR1A EFNA2
Column: ncomms12072-s2.xlsx-S12T1-Gene
Caption: Supplementary Data 1Somatic mutations (SNVs and InDels) found in syCRCs

Genes (115): KIRREL3 RIMS1 TFAP2A IL17REL ARID5B BPIFA3 BIRC7 KCNH3 KCNQ3 RAP1GAP NDFIP2 OGDHL FBXW12 CBS PDE10A HDAC7 PM20D1 ASIC4 EFS COPS2 PPP1R3A SCN5A RGS9 PHIP PLXNB1 PLP1 ARL13A OLIG3 QKI CXorf66 PPP4R4 TLN1 ADGRD2 USP34 C6orf62 UNK DCHS1 TAAR6 PKD1L2 TPP2 NFATC3 CEBPZ FGD3 GCC1 FSIP2 CDH8 CDKAL1 CPB1 MON1B MIPEP DRC12 WDFY4 SGSM1 GSE1 ELANE HPCAL4 DENND5A LOXHD1 PLXND1 PAPPA2 SFMBT2 MEF2A CHODL GLO1 CYFIP1 ASPN MOS SCAF11 MAP7D1 NTSR1 HPSE2 LRFN2 RPP25 PDZRN3 APC PRRX1 TCF7L2 ZDBF2 EYA4 STK32B FASN TRIOBP QTRT1 NET1 CDH11 MYOD1 TBL1XR1 MYCBP2 TNRC6B DDX54 WDR19 PCDH17 H2AC21 AHCTF1 ATP1A2 COL15A1 ADCY8 TULP4 MICU2 CCDC39 LSAMP TRMT1L PTGDR LRP1 NAV3 SHANK2 SLC6A15 TTLL4 BDH1 PLD5 CACNA1I TPH2 CYP46A1 GRM4 NME8
Column: ncomms12072-s2.xlsx-S12T2-Gene
Caption: Supplementary Data 1Somatic mutations (SNVs and InDels) found in syCRCs

Paper: PMC4935966 (part 3 of 5)
